Paper: PMC3235487
Source: Rummagene, which extracts columns of genes from supplementary tables. Genes are given as human symbols even where the study used another organism, and not in the table's order.

Column: IJHEP2011-120925.nxml--Unnamed_0; IJHEP2011-120925.pdf-1-Unnamed_0
Caption: by flow-cytometry, N-, C-, and L-MASCs shared a similar mesenchymal immunophenotype (Figure 1(e) and **Table 2**  Surface immunophenotype of N-, C-, and L-MASCs. Bonferroni post test: *P < 0.05 C- versus L-MASCs; **P < 0.05 N- versus L-MASCsCD49bCD13CD73CD44CD90CD59CD29CD49aCD105CD49dE-cadherinCD10N-cadherinCD66eCD271CD45ABCG2CD117CD133CD34
Genes (15): ABCG2, ANPEP, CD34, CD44, CD59, CEACAM5, ITGA1, ITGB1, KIT, MME, NGFR, NT5E, PROM1, PTPRC, THY1
